Gene lists read by software from the paper's tables and supplementary files (Rummagene). Names were converted to human gene symbols, whatever the organism studied; row order is not kept.

Genes (6): IL18 IGFBP7 HAVCR1 IL6 LCN2 FABP1
Column: 2175-8239-jbn-2020-0222.nxml--Biomarker
Caption: **Table 2**  Origin, pros and cons of acute kidney injury biomarkersSerum creatinineCystatin CNGALIL-6IL-18KIM-1L-FABPTIMP-2IGFBP7Syndecan-1Nephrin

Paper: PMC8943868
